Paper: PMC8367844
Source: Rummagene, which extracts columns of genes from supplementary tables. Genes are given as human symbols even where the study used another organism, and not in the table's order.

Column: mmc4.xlsx-Table_S3e-Unnamed_3
Caption: Supplemental Table S3
Genes (91): A1BG, A2M, AFM, AHSG, AMBP, ANXA1, APCS, APOA1, APOA2, APOA4, APOE, APOH, APOM, ASAH1, B4GAT1, C1R, C1RL, C2, C5, C8A, C9, CARTPT, CD14, CD59, CD5L, CDH2, CDHR1, CFB, CFH, CFI, CHI3L1, CLEC3B, CLSTN1, CRTAC1, CST1, CTSD, DSP, ENPP2, F10, F2, FABP5, FBN1, FCGBP, FETUB, FGB, FGFBP2, GC, GSTP1, HPR, IGFBP6, ITIH1, ITIH2, ITIH4, JCHAIN, KERA, KNG1, KRT14, KRT9, LGALS3BP, LRG1, LRP2, MYOC, NCAM1, NPC2, NRCAM, OPTC, PARK7, PDIA3, PGLYRP2, PPIB, PROS1, PTGDS, PTPRZ1, RARRES1, RBP4, RELN, SCG2, SEMA3B, SERPINA1, SERPINA4, SERPINC1, SERPIND1, SERPINF1, SERPINF2, SERPINI1, SLPI, SPARC, SPP1, TIMP1, VASN, VTN

Column: mmc5.xlsx-Table_S4e-Unnamed_3
Caption: Supplemental Table S4
Genes (96): A1BG, A2M, AFM, AHSG, AMBP, APCS, APOA2, APOA4, APOC3, APOE, ASAH1, AZGP1, B2M, B4GAT1, C1RL, C4BPA, C5, C6, C8A, C9, CA3, CARTPT, CASP14, CD14, CD163, CD59, CD5L, CDH2, CDHR1, CFB, CFH, CFHR2, CFI, CFP, CHI3L1, CLEC3B, CLSTN1, COL1A2, CPAMD8, CRTAC1, CST1, DCN, DSP, F10, F2, FBN1, FETUB, FGB, FGG, FRZB, GSN, HBD, HPR, HRG, IGFBP6, ITIH1, ITIH2, ITIH5, KERA, LAMP2, LBP, LDHA, LGALS3BP, LRG1, LTF, MST1, MYOC, NPC2, NRCAM, OAF, OPTC, ORM2, PGLYRP2, PI16, PPIB, PTGDS, PTPRZ1, QPCT, RARRES1, RBP4, RELN, RNASE2, RS1, SCG2, SCG3, SEMA3B, SEMA7A, SERPINA1, SERPINA4, SERPIND1, SERPINF1, SERPINI1, SPARCL1, SPP1, TIMP1, VTN
